Paper: PMC5505673
Gene lists read by software from the paper's tables and supplementary files (Rummagene). Names were converted to human gene symbols, whatever the organism studied; row order is not kept.

Column: v1.xml-Table_1-Protein
Genes (9): BARD1, STAT1, BRAP, TP53, RAD51, RAD50, H2AX, PALB2, HDAC9
